Paper: PMC2830488
Gene lists read by software from the paper's tables and supplementary files (Rummagene). Names were converted to human gene symbols, whatever the organism studied; row order is not kept.

Column: v1.xml-Table_2-SHED
Genes (9): THY1, ITGB1, CD34, MCAM, CD24, NT5E, CD59, PTPRC, CD44

Column: v1.xml-Table_2-DPSCs
Genes (12): CD14, NT5E, VCAM1, CD34, ANPEP, CD44, PTPRC, ITGB1, MCAM, CD24, SLAMF1, THY1

Column: v1.xml-Table_2-PDLSCs
Genes (6): CD59, ANPEP, NT5E, CD44, ITGB1, THY1
